Paper: PMC6026495
Gene lists read by software from the paper's tables and supplementary files (Rummagene). Names were converted to human gene symbols, whatever the organism studied; row order is not kept.

Column: 41467_2018_4907_MOESM4_ESM.xlsx-supplementary_data_1-Unnamed_4
Caption: at least one somatic non-silent SNV or small INDEL in coding region (Supplementary Data **1**)  Supplementary Data 1
Genes (946): NOMO3 ITIH3 ADAMTS16 MRC2 MAP9 COLEC11 FDX1 DENND4B ITGAL MGA NYAP2 CLEC19A SORCS1 LGR4 PIDD1 ZNF652 EXOC6 ADRA1A LDLRAD3 EPHA6 BAMBI HOXD9 PLXNB1 TGFBR1 PRRT4 GNAL CHRM4 VEZT DMAP1 PSMC4 ANKRD30B NFKBIZ ACACA SMC1B PXDN DCAF8L2 SCAF8 PCDHGA12 USP17L4 SLC13A5 NOVA1 MUC16 KLHL40 IFNA4 COBL GABRB2 TCTN2 VEPH1 C8orf74 KDM4B DMBT1 PRPF4 FNBP4 STK32C COL11A1 ANO9 MAD1L1 LONRF1 MAP3K15 ZNF560 SLC6A15 CPAMD8 DENND1B HRAS SUPT16H LARP1 HGFAC GATAD1 UBQLN1 MTOR CEP170B CLEC2L TMOD1 COL6A3 ANKRD53 BBX SLC15A4 RIMS1 KLF12 PRTG PAPPA EZHIP TMCC2 ACSM1 PITPNM2 ANOS1 DPEP2 ZNF347 TMF1 BAIAP2 TP53 HS3ST6 THBS2 OSBPL1A EPHB3 PIK3R2 PLEKHM3 LRRTM3 PLAT ELAVL4 BRWD3 ANKK1 CLSPN PTPRS SEC61A1 PACRG PDGFRB ZNF431 CLTC ZNF512B PTPRM L3MBTL4 FBXW7 RUSC1 VCX3A INSC ARHGEF33 DHRS12 TTC38 AP5B1 PIGR ORC3 MATK EIF3A MTERF4 PPP1R3A TEPSIN ZBED11 CNRIP1 AMER1 N4BP2L1 PSEN1 EHD2 TRIM24 VASH1 CLUH NKD2 RPS6KL1 COL21A1 DST CCDC51 PARD3B CLCN7 SGCZ GLUD2 RASAL1 HPS5 CEP112 WBP1 RNF215 SRCAP GSPT2 SNX9 CASS4 AP1G1 SFMBT2 LRRK2 CACNA1I CD33 CHD1 PPP1R2 TMEM132D SMARCA4 KIF7 HK1 CP OR5T2 LRRC47 CHI3L1 KCNA4 CAMSAP3 GPR139 KCNV1 IRX4 GRM7 CIMIP2A FGFRL1 BKGD LBX1 KSR2 SIK2 PCDHB12 CBLN2 ZNF787 FBXO10 ARID3A LRP1B ZNF672 RNF43 CNTN4 ZNF831 LAMC3 ANGPTL2 OR8A1 MYRIP LILRA1 VNN2 SF3A3 TNPO2 OTOF CYP19A1 AVPR1A SPOCD1 KMT2D RUNX2 TRIM47 SIK3 BRSK2 LCE1F CA5A ZSCAN21 BRCA2 SH3GLB2 RASGRF1 CDKL4 WSCD1 CYP4X1 KCNMA1 TMEM186 TTC7B ALKAL2 CDH6 ZNF804A ZNF610 TBKBP1 TIGD7 GRK1 LTBP2 ZNF423 CCDC146 SEMA6A DENND5A ADAMTSL3 CEP250 SLC22A11 GRID1 GDF7 SPTBN2 PFDN5 CYP1B1 ZDHHC15 PRF1 CORO7-PAM16 CABP4 PSG11 MICAL2 IBTK ARHGAP1 SERPINE1 NEXMIF TOP1MT MCFD2 ST8SIA6 UMOD POTEM AMBRA1 DCHS2 BSPRY MXRA5 MTERF1 TMEM170B EYS SCN9A MKRN3 ADAM28 DLC1 GARIN4 NF1 SKOR1 TBPL2 GP2 CFAP74 NR0B1 SEPTIN12 GABRG2 STX17 MYT1 FCSK NOS2 SLC35A2 HGSNAT FAT4 OLFML3 LPA CACNG8 MRPS5 CNTN1 SUSD1 EXOC3 BCL2L2 KLHDC8A IYD PHKA1 LTK RNASEL KCNAB1 MESP1 PAGE5 GDF9 CCDC87 PCLO NRG2 FBN2 FAM170B RCC1L SGSM1 SLC26A3 SCN3A RSPH3 PRMT7 GABRB3 EPHA5 ADGRG6 NBEA SYNE1 NMB DCDC1 OR9A4 ATP4A ABRAXAS1 FSD1 RGL3 BCAT1 GAD2 ABCA9 LOXHD1 RHOV DRGX FAM3A NLRP14 WDR64 HP1BP3 LRTM3 GPR158 AP4M1 FOXK1 CFAP144 ZFPM1 HAPLN4 MAP3K9 PRR9 RAB6B CPNE8 KCNA10 NTNG2 CTDP1 DOT1L DNAH7 MEGF11 CES4A ATP8B3 METTL6 PAX4 OR13H1 RTL3 GGA1 SLC4A1 KANK3 ADAM10 AMER3 FAM167A DMRTB1 ZNF385D MYO7B ARHGEF5 OBSCN OR8J1 NLRP3 KRT79 TMTC1 MAP2K7 BEND3 SH3TC1 LOXL1 CARD9 PLEKHG4 SMOX ZDBF2 HK2 HOXD12 SCAF1 ZIC4 DSPP CRAMP1 COL16A1 NME3 NEB KRTAP2-3 NEURL1B RBMS1 SCN5A TCOF1 CTNND1 HERC1 UBA1 KIF16B FBRSL1 BRINP1 GAR1 BLVRA TPP2 SLC2A5 MALRD1 NPHP4 PIP4P2 FSHR MARK2 FAM181B KMT2E IGFN1 DMBX1 ANKRD10 TULP2 KNL1 ENAM ATP7A SORBS3 ICAM5 SLC13A3 WDR82 EXT1 BSN GNAI3 ANGPT1 DNAH5 ERCC6L2 BBS10 PLPPR3 DNAJC5B RNF34 TRNAU1AP KMT2C MYBPC2 ZFR2 OGDHL RNF112 SMYD1 UQCC1 SRGAP1 KIAA0513 H2BC11 CACTIN IL4R CPA1 HMCN1 PCDHA12 LCP2 THSD7A GORAB CEP131 MYO1H DCT SLIT2 KRT9 KCNA6 GPR161 ZXDC ARHGEF2 CCDC7 LAPTM5 RIPK4 EPHA1 S100A13 BRI3BP ZNF682 PVRIG USP6 BOC RPGRIP1L ITIH2 SLC36A4 SMC4 AHCYL1 NSD2 PDHA2 ERLEC1 PHYHIP PKDREJ PCDHAC2 TAF15 CFAP43 NLRP7 ZNF559 FLT4 RASGEF1C ZNF813 GALR3 STX18 USH2A FIG4 FLRT2 PRDM16 TJP3 MAP3K2 AMIGO3 ZNF518B ISLR2 DNAH2 RANBP3L ANKIB1 TAF11 BPIFA3 DAB2IP TMEM108 TPPP KLHL13 CRACR2A INSM2 XYLB UNC80 CNTLN ATP8A2 ZNF517 PLEC TUBB2B ZFPM2 PTGR2 KRTAP4-3 NRCAM TIMELESS MAP1B RCN3 MUC4 CACNA1A INTS3 EPHB6 MAP7D1 SERPINB10 TAS2R16 ITGAM ARHGAP26 TSHZ3 UBR5 MORN1 MYBPC1 FAM120B ZNF302 FREM1 OTOA CAP2 MROH9 C8orf89 ARHGEF40 UBE4A MMP15 TECTA XPA KBTBD12 FCGR1A IZUMO1R FKBP6 TLL1 PCDHB4 ASH2L XBP1 ALX4 KCNK16 ASTN1 CYFIP2 GPR55 EPHA3 MUC17 IGDCC3 AGT MCUB SERTM1 GNPAT NEDD4L FLNC BCKDK OR2M3 SNTG2 CD1C HERC2 CDH8 FSTL5 HMG20B H2AC1 RFPL2 ZNF93 MTCL2 GRM6 MDN1 PEAR1 NKX3-1 C10orf88 ANXA11 DICER1 CSMD3 SGCA LYZL6 HNRNPH2 HFM1 MMP9 AIFM1 NOD2 KHDC4 PJA2 TMEM53 HOMER2 TCEANC WWC1 SPMIP4 LRP2 LAMA2 ASCC3 GTF2IRD2B MOB3A CLASRP DDC ATP12A PASK AMIGO1 NALF2 PROX1 PARVG ZFYVE1 PUM1 NCKAP1 BANK1 HS3ST3B1 GREM1 ATN1 ITIH6 RBM19 DOCK10 ABCC10 KIRREL1 LMNB2 COL14A1 H1-8 MIA3 ITGA11 MROH2B KLHL34 UBE2O TTC16 AGAP2 PRODH2 ZNF254 EP300 MADD CCDC60 ZNF516 PPL CACNA1C SUPT6H UTRN MARCHF6 ZXDA TRPA1 RPL22 VPS13B MCM4 HHIPL2 HSPA13 BCL2L12 ZNF570 HELZ MSLN PPARA TRAPPC12 SMG6 TCF23 STX7 BRCA1 IL27RA CNNM1 CDH4 GPR68 HRH3 NCAN FCRL3 SEMA3E ARMH4 THOP1 TRIP6 SCN7A TMEM67 JARID2 ARID1A CLK2 NGRN RP1L1 GFY MYO3A C6 NISCH CLDN4 GLT1D1 HAS1 TTN HDAC4 SLC22A7 ZNF728 BBOX1 RPL39 PNPLA7 TULP1 CHST1 PTBP2 SOCS3 MAGEC1 KRT81 PSIP1 WNT3 CLEC16A PTPN9 FRMPD1 DNAJC24 SSTR2 MFHAS1 RET LUC7L2 GNS TM4SF19 TBX22 SLC7A11 NUP188 ABCA13 POR PHF20L1 ABCC5 OSBPL3 RBM33 PRAMEF12 RREB1 SLC5A11 ANKRD55 CES3 MPLKIP ZSCAN10 SULF1 FAM193B LDLRAD1 C1orf159 MAG MYCT1 SLC6A3 ELN IGSF1 AFG2A INSR PLXND1 ADAMTS1 PIGU MAGEB1 PHKG1 SACS DNAI3 TNS2 DDX42 ABI3BP RBP3 RIN3 MEX3C SPATA31E1 ARHGAP5 SBNO2 ZNF273 PHLDB1 CDH1 FOXN4 RMDN2 NEU2 RASGRF2 PCDH17 CHST14 CACNA1D BFSP1 PIK3CA HCN4 HELZ2 AMPD1 POPDC2 DPYD LZTS1 MYBPH FKBP9 ZNF282 ENOX1 PLEKHG4B DOCK6 EVPL KPNA4 PDE6B CCDC175 TMEM132E PREX1 ESRRB GPIHBP1 WDR87 ATXN2L FSIP2 FKBP5 FGD5 SIGLEC1 PATL2 NRXN1 ADCY1 SAFB RNF217 PRKAR1B CFH CAD KCNA5 ABCA1 ZNF224 CHRM2 PRR12 HCN1 RAPH1 USP47 ELFN2 OCSTAMP F8 ARNT PREX2 CYP3A7-CYP3A51P LMNA SOX2 TNRC6C ATP2B3 FAM135B KRT35 COL5A1 PCDHAC1 CALB1 GLB1L3 KLHDC8B CCNJL FOCAD DDHD1 SOX21 ASCL1 CD109 SHC4 ZNF883 PCTP NRG3 RP1 MRPL14 OTOGL SLC39A11 ACAN WDR88 HDAC2 DLL3 HS3ST3A1 ITGA4 AOPEP IP6K1 NCR1 SON DNAH10 TMC3 DNHD1 RPAP1 RNF220 DIP2C WNT3A OR4K5 SPATA21 CCDC180 PCDHGC3 ZNF585B ZNF98 CHST12 PDCD2L ASXL1 NGFR STKLD1 OR4S1 RAB42 LIM2 H4C5 PODN SLC4A2 PABPC1 SBNO1 NKAIN2 MASP1 PHLDB2 RHOA RBM6 WRNIP1 COL17A1 DCLK1 CSMD2 DHRS4 RUNDC3B PLIN3 GJD3 CNTNAP4 OPRM1 GATD1 PTPN11 RERG MYH7B TNRC6A ERBB2 PGK2 MAGEC2 CAPN11 FAM90A1 DUOX1 XPO6 CYP24A1 ELOA2 KMT2B MED12 ZYG11A DOCK5 TSNARE1 WNT8B ASH1L KRT74 PECR CADPS DIRAS3 PAQR8 ADGRB3 PCDHGB1 PARP10 FAM222A NAV1 IL7 OR7G3 RAD21 LRRC24 PCDH11X UBN2 SLC6A14 CCDC169 DOCK8 MYH6 CFAP100 TCP11 TEAD1 LVRN SCD ESPNL MPP7 DESI1 OR52L1 STAG2
